Paper: PMC11493598 (part 1 of 2)
Source: Rummagene, which extracts columns of genes from supplementary tables. Genes are given as human symbols even where the study used another organism, and not in the table's order.

Column: DataSheet4.CSV--Unnamed_0
Genes (1198): AATF, ABCA2, ABCB9, ABCC1, ABL1, ABL2, ACAA2, ACACA, ACER2, ACKR3, ACO1, ACP2, ACP5, ACSF2, ACSL1, ACSL3, ACSL4, ACSL5, ACSL6, ACTB, ACTN4, ACVR1, ACVR1B, ADGRE2, ADORA1, ADRA1A, ADRB2, AEN, AGA, AGT, AGTR2, AIFM1, AIFM2, AIM2, AIRE, AKR1C1, AKR1C2, AKR1C3, AKT1, ALOX12, ALOX15, ALOX5, AMBRA1, ANXA6, AP1B1, AP1G1, AP1M1, AP1M2, AP1S1, AP1S2, AP1S3, AP3B1, AP3B2, AP3D1, AP3M1, AP3M2, AP3S1, AP4B1, AP4E1, AP4M1, AP4S1, APAF1, APPL1, AR, ARF1, ARHGEF2, ARL6IP5, ARL8B, ARMC10, ARRB2, ARSA, ARSB, ARSG, ASAH1, ATF3, ATF4, ATF6, ATG101, ATG13, ATG14, ATG2A, ATG2B, ATG5, ATG7, ATM, ATP10B, ATP13A2, ATP2A1, ATP2A3, ATP5IF1, ATP5MC3, ATP6AP1, ATP6V0A1, ATP6V0A2, ATP6V0A4, ATP6V0B, ATP6V0C, ATP6V0D1, ATP6V0D2, ATP6V0E1, ATP6V0E2, ATP6V1A, ATP6V1B1, ATP6V1B2, ATP6V1C1, ATP6V1C2, ATP6V1D, ATP6V1E1, ATP6V1E2, ATP6V1G1, ATP6V1G2, ATP6V1H, ATP7A, ATP7B, AUP1, AVP, BACH1, BAD, BAG3, BAG5, BAG6, BAK1, BAX, BBC3, BCAP31, BCL10, BCL2, BCL2A1, BCL2L1, BCL2L10, BCL2L11, BCL2L12, BCL2L14, BCL2L2, BCL3, BCLAF1, BDKRB2, BDNF, BECN1, BID, BIK, BIRC2, BIRC3, BIRC6, BLK, BLOC1S1, BLOC1S2, BMF, BMP4, BMP5, BMPR1B, BNIP3, BNIP3L, BOK, BORCS5, BORCS6, BRCA1, BRCA2, BRSK2, BTK, C9orf72, CA9, CAAP1, CALCOCO2, CAMKK2, CAMP, CAPN1, CAPN2, CAPNS1, CAPZB, CASP1, CASP10, CASP12, CASP2, CASP3, CASP4, CASP5, CASP6, CASP8, CASP8AP2, CASP9, CAV1, CBL, CCAR2, CCK, CD14, CD164, CD24, CD27, CD28, CD2AP, CD300A, CD38, CD3E, CD44, CD5, CD63, CD68, CD70, CD74, CD84, CDC37, CDC42, CDH1, CDIP1, CDK5, CDK5R1, CDKN1A, CDKN2A, CDKN2D, CEBPB, CFLAR, CHAC1, CHCHD10, CHEK2, CHGA, CHMP2A, CHMP2B, CHMP4A, CHMP4B, CHMP4C, CHMP5, CHMP6, CHMP7, CHUK, CIB1, CIDEB, CISD1, CISD2, CLEC16A, CLN3, CLN5, CLNK, CLTA, CLTB, CLTC, CLTCL1, CLU, COA8, COL2A1, CP, CPLX2, CPTP, CRADD, CREB3, CREB3L1, CRH, CRIP1, CRYAB, CS, CSF2, CSNK2A1, CSNK2A2, CTH, CTNNA1, CTNS, CTSA, CTSB, CTSC, CTSD, CTSE, CTSF, CTSG, CTSH, CTSK, CTSL, CTSO, CTSS, CTSV, CTSW, CTSZ, CTTN, CUL1, CUL2, CUL3, CUL4A, CUL5, CX3CL1, CX3CR1, CXCL12, CYBB, CYCS, CYLD, CYP1B1, DAB2IP, DAP, DAP3, DAPK1, DAPK2, DAPK3, DAPL1, DAXX, DBH, DCC, DCN, DDIAS, DDIT3, DDIT4, DDRGK1, DDX3X, DDX5, DEDD, DEDD2, DEF8, DELE1, DEPDC5, DEPP1, DEPTOR, DHRSX, DIABLO, DIDO1, DLAT, DLD, DNAJA1, DNAJC10, DNASE2, DNASE2B, DNM1L, DPF2, DPP4, DRAM1, DRAM2, DSTN, DYRK2, E2F1, E2F2, EDA2R, EEF1A1, EEF1A2, EIF2AK2, EIF2AK3, EIF2AK4, EIF4G1, EIF4G2, ELANE, ELAPOR1, ELL3, EMC2, ENO1, ENTPD4, EP300, EPHA2, EPM2A, EPO, ERBB3, ERCC4, ERCC6, ERN1, ERN2, ERO1A, ERP29, EXOC1, EXOC4, EXOC7, EXOC8, EYA1, EYA2, EYA3, EYA4, FADD, FADS2, FAF1, FAIM, FAIM2, FAM162A, FANCD2, FAS, FASLG, FASTK, FBH1, FBXL2, FBXO7, FBXW7, FDFT1, FDX1, FEM1B, FER, FERRY3, FES, FEZ1, FEZ2, FGA, FGB, FGF10, FGFR1, FGFR3, FGG, FGR, FHIT, FIGNL1, FIS1, FLCN, FLNA, FLNB, FNIP2, FOXF1, FOXK1, FOXK2, FOXO1, FOXO3, FTH1, FTL, FUCA1, FXN, FYCO1, FYN, FZD5, FZD9, G0S2, G6PD, GAA, GAB2, GABARAP, GALC, GALNS, GAPDH, GATA1, GATA2, GATA4, GCC2, GCLC, GCLM, GCSH, GDNF, GFAP, GGA1, GGA2, GGA3, GGCT, GHITM, GLA, GLB1, GLS, GLS2, GLUD1, GLUD2, GM2A, GNAI2, GNAI3, GNPTAB, GNPTG, GNS, GOLGA2, GOT1, GPER1, GPR137, GPR137B, GPSM1, GPX1, GPX4, GRINA, GSDMB, GSDMC, GSDMD, GSDME, GSK3A, GSK3B, GSKIP, GSS, GSTP1, GUSB, GZMB, HAX1, HDAC1, HDAC6, HERC1, HERPUD1, HEXA, HEXB, HGF, HGS, HGSNAT, HIC1, HIF1A, HINT1, HIP1, HIP1R, HIPK1, HIPK2, HMGB1, HMGB2, HMGCR, HMOX1, HNRNPK, HPS6, HRAS, HRK, HSBP1, HSP90AA1, HSPA1B, HSPA8, HSPB1, HSPB8, HTR2B, HTRA2, HTT, HUWE1, HYAL1, HYAL2, HYOU1, ICAM1, IDS, IDUA, IFI16, IFI27, IFI27L1, IFI27L2, IFI6, IFNAR1, IFNAR2, IFNB1, IFNG, IFNGR1, IFNGR2, IGF1, IGF2R, IKBKB, IKBKE, IKBKG, IL10, IL10RA, IL12A, IL13, IL13RA2, IL18, IL19, IL1A, IL1B, IL2, IL20RA, IL33, IL4, IL4R, IL6, IL6R, IL7, INF2, ING2, ING5, INHBA, INHBB, INS, IQGAP1, IREB2, IRF1, IRF2, IRF9, IRGM, ITGA6, ITGAM, ITGAV, ITM2C, ITPR1, ITPRIP, IVNS1ABP, JAK1, JAK2, JAK3, JMY, JUN, KAT5, KAT8, KDM1A, KDM4A, KDR, KEAP1, KIF1B, KIF25, KIT, KITLG, KLHL22, KLHL3, KRT18, KRT8, KXD1, LACRT, LAMP1, LAMP2, LAMP3, LAMTOR1, LAMTOR2, LAMTOR3, LAMTOR4, LAMTOR5, LAPTM4A, LAPTM4B, LAPTM5, LARP1, LAT, LAT2, LCK, LEP, LEPR, LGALS12, LGALS3, LGALS8, LGALS9, LGMN, LIAS, LIPA, LIPT1, LPCAT3, LRRK2, LRSAM1, LTBR, LY96, LYN, LZTS1, M6PR, MADD, MAEL, MAGEA3, MAN2B1, MANBA, MAP1LC3A, MAP1LC3B, MAP1LC3C, MAP2K5, MAP3K5, MAP3K7, MAP6, MAPK15, MAPK3, MAPK7, MAPK8, MAPK8IP1, MAPK8IP2, MAPK9, MAPT, MARCHF7, MAZ, MCL1, MCOLN1, MDM2, MEFV, MELK, MET, MFF, MFN2, MFSD8, MIA, MID2, MIF, MILR1, MKNK2, MLH1, MLKL, MLLT11, MLST8, MMP1, MMP9, MNT, MOAP1, MPO, MPV17L, MRGPRX2, MSH2, MSH6, MSX1, MT1G, MT3, MTCL1, MTCL2, MTCL3, MTDH, MTF1, MTM1, MTMR3, MTMR4, MTMR8, MTMR9, MTOR, MUC1, MUL1, MYBBP1A, MYH10, MYH14, MYH9, MYL6, NACC2, NAGA, NAGLU, NAGPA, NANOS3, NAPSA, NBN, NCK1, NCK2, NCOA4, NDEL1, NDUFA13, NDUFS3, NEDD4, NEU1, NFATC4, NFE2L2, NFKB1, NFS1, NGF, NGFR, NHERF1, NKX3-1, NLE1, NLRC4, NLRP1, NLRP2, NLRP3, NLRP6, NLRP7, NME5, NMT1, NOC2L, NOD1, NOD2, NOG, NOL3, NONO, NOS3, NOX1, NPC1, NPC2, NPRL2, NQO1, NR4A2, NR4A3, NRBP2, NUPR1, OGG1, OPA1, OPTN, ORMDL3, OSBPL7, OTUB1, P2RX4, P2RX7, P4HB, PADI4, PAFAH1B2, PAK2, PAK5, PARK7, PARP1, PARP2, PAWR, PCBP1, PCBP2, PCGF2, PDCD10, PDCD5, PDCD6, PDHA1, PDHB, PDIA3, PDK1, PDK2, PDLIM1, PDPK1, PDX1, PEA15, PEBP1, PELI3, PERP, PF4, PGAM5, PGD, PHB2, PHF23, PHIP, PHKG2, PHLDA3, PIAS4, PIDD1, PIH1D1, PIK3C2A, PIK3C3, PIK3CA, PIK3CB, PIK3CD, PIK3CG, PIK3R1, PIK3R2, PIM2, PINK1, PIP4K2A, PIP4K2B, PIP4K2C, PIP4P1, PJVK, PLA2G15, PLA2G3, PLAGL2, PLAUR, PLCG1, PLEKHF1, PLEKHM1, PLEKHM2, PLK2, PLK3, PMAIP1, PML, POLB, POLDIP2, POU4F1, POU4F2, PPARD, PPIA, PPID, PPIF, PPM1F, PPP1CA, PPP1R13B, PPP1R15A, PPP2R1B, PPP3CC, PPP3R1, PPT1, PPT2, PRDX2, PRELID1, PRKAA1, PRKAA2, PRKAB1, PRKAB2, PRKACA, PRKAG1, PRKAG2, PRKAG3, PRKCA, PRKCD, PRKD1, PRKDC, PRKN, PRKRA, PRNP, PROM2, PSAP, PSAPL1, PSEN1, PSMD10, PSME3, PTEN, PTGDR, PTGDS, PTGIS, PTGS2, PTH, PTPMT1, PTPN1, PTPN2, PTPN22, PTPRC, PTTG1IP, PYCARD, QARS1, QSOX1, RAB34, RAB39B, RAB3A, RAB3GAP1, RAB3GAP2, RAB7A, RAB8A, RAC2, RACK1, RAF1, RALB, RASIP1, RB1, RB1CC1, RBCK1, RELA, RET, RETREG1, RETREG3, RFFL, RHEB, RHOA, RHOT1, RHOT2, RIPK1, RIPK2, RIPK3, RMC1, RNF146, RNF152, RNF183, RNF186, RNF31, RNF34, RNF41, RNF5, ROCK1, RPL11, RPL8, RPS27L, RPS3, RPS6KB1, RPS7, RPTOR, RRAGA, RRAGB, RRAGC, RRAGD, RRP8, RTKN2, RTL10, RUBCN, RUBCNL, S100A13, S100A8, S100A9, SAT1, SAT2, SCAF11, SCARB2, SCFD1, SCG2, SCN2A, SCOC, SEC22B, SELENOK, SELENOS, SENP1, SEPTIN4, SERINC3, SERPINE1, SESN1, SESN2, SESN3, SFN, SFPQ, SFRP1, SFRP2, SGMS1, SGPL1, SGPP1, SGSH, SH3BP4, SH3GLB1, SH3RF1, SHARPIN, SHH, SHISA5, SIAH1, SIAH2, SIRT1, SIRT2, SIVA1, SKIL, SLC11A1, SLC11A2, SLC17A5, SLC1A5, SLC25A5, SLC31A1, SLC35F6, SLC38A9, SLC39A14, SLC39A8, SLC3A2, SLC40A1, SLC7A11, SMAD3, SMCR8, SMG1, SMPD1, SNAI1, SNAI2, SNAP23, SNAPIN, SNCA, SNRNP70, SNW1, SNX16, SNX32, SNX4, SNX5, SNX6, SOD1, SOD2, SORL1, SORT1, SP100, SPAG9, SPATA2, SPHK2, SPTLC1, SPTLC2, SQLE, SQSTM1, SRC, SREBF1, SREBF2, SRPX, SST, SSTR3, STAT1, STAT2, STAT3, STAT4, STAT5A, STAT5B, STAT6, STBD1, STEAP3, STING1, STK11, STK24, STK25, STK3, STK4, STRADB, STUB1, STX4, STXBP1, STXBP2, STYXL1, SUMF1, SUPT5H, SVIP, SYK, SYNPO2, SYTL4, SYVN1, TAB2, TAB3, TAF9B, TBC1D14, TBC1D25, TBK1, TCF7L2, TCIRG1, TERT, TEX264, TF, TFDP1, TFDP2, TFEB, TFPT, TFRC, TGFB1, TGFB2, TGFBR1, THBS1, TICAM1, TIGAR, TIMM50, TIMP3, TIRAP, TLK2, TLN1, TLR3, TLR4, TM2D1, TMBIM1, TMBIM6, TMC8, TMEM102, TMEM106B, TMEM109, TMEM117, TMEM14A, TMEM150A, TMEM150B, TMEM150C, TMEM161A, TMEM39A, TMEM39B, TMEM59, TNF, TNFAIP3, TNFRSF10A, TNFRSF10B, TNFRSF10C, TNFRSF12A, TNFRSF1A, TNFRSF1B, TNFRSF25, TNFSF10, TNFSF12, TOPORS, TP53, TP53BP2, TP53INP1, TP53INP2, TP63, TP73, TPCN1, TPCN2, TPD52L1, TPP1, TPT1, TRADD, TRAF1, TRAF2, TRAF5, TRAF7, TRAP1, TREM2, TRIAP1, TRIB3, TRIM13, TRIM14, TRIM21, TRIM22, TRIM27, TRIM32, TRIM38, TRIM5, TRIM6, TRIM65, TRIM68, TRIM8, TRIML1, TRIML2, TRPM7, TSC1, TSC2, TSLIG3A, TSPO, TXNDC12, TYK2, TYROBP, UACA, UBA5, UBB, UBE2K, UBE4B, UBQLN1, UBQLN2, UBQLN4, UCHL1, UFC1, UFL1, UFM1, ULK1, UMOD, UNC13D, UNC5B, URI1, USP10, USP13, USP21, USP28, USP30, USP33, USP36, USP47, UVRAG, VAMP7, VAMP8, VDAC1, VDAC2, VDAC3, VNN1, VPS13C, VPS13D, VPS26A, VPS26B, VPS33A, VPS33B, VPS35, VPS4A, WAC, WASHC1, WDFY3, WDR24, WDR35, WDR41, WDR6, WDR81, WIPI2, WNT4, WWOX, XBP1, XIAP, YAP1, YBX3, YWHAB, YWHAE, YWHAG, YWHAH, YWHAQ, YWHAZ, ZBP1, ZC3H12A, ZC3HC1, ZDHHC3, ZEB1, ZFYVE16, ZKSCAN3, ZMPSTE24, ZMYND11, ZNF205, ZNF385A, ZNF385B, ZNF622, ZSWIM2

Column: DataSheet6.CSV--Unnamed_0
Genes (1146): AATF, ABCA2, ABCB9, ABCC1, ABL1, ABL2, ACAA2, ACACA, ACER2, ACO1, ACP2, ACP5, ACSF2, ACSL1, ACSL3, ACSL4, ACSL5, ACSL6, ACTB, ACTN4, ACVR1, ACVR1B, ADORA1, ADRA1A, ADRB2, AEN, AGA, AGT, AGTR2, AIFM1, AIFM2, AIM2, AIRE, AKR1C1, AKR1C2, AKR1C3, AKT1, ALOX12, ALOX15, ALOX5, AMBRA1, ANXA6, AP1B1, AP1G1, AP1M1, AP1M2, AP1S1, AP1S2, AP1S3, AP3B1, AP3B2, AP3D1, AP3M1, AP3M2, AP3S1, AP3S2, AP4B1, AP4E1, AP4M1, AP4S1, APAF1, APPL1, AR, ARF1, ARHGEF2, ARL6IP5, ARL8B, ARMC10, ARRB2, ARSA, ARSB, ARSG, ASAH1, ASAH2, ATF3, ATF4, ATF6, ATG2A, ATG2B, ATG5, ATG7, ATM, ATP10B, ATP13A2, ATP2A1, ATP2A3, ATP6AP1, ATP6V0A1, ATP6V0A2, ATP6V0A4, ATP6V0B, ATP6V0C, ATP6V0D1, ATP6V0D2, ATP6V0E1, ATP6V0E2, ATP6V1A, ATP6V1B1, ATP6V1B2, ATP6V1C1, ATP6V1C2, ATP6V1D, ATP6V1E1, ATP6V1E2, ATP6V1G1, ATP6V1G2, ATP6V1H, ATP7A, ATP7B, AUP1, AVP, BACH1, BAD, BAG3, BAG5, BAK1, BAX, BBC3, BCAP31, BCL10, BCL2, BCL2A1, BCL2L1, BCL2L10, BCL2L11, BCL2L12, BCL2L14, BCL2L2, BCL3, BCLAF1, BDKRB2, BDNF, BECN1, BID, BIK, BIRC2, BIRC3, BIRC6, BLK, BLOC1S1, BLOC1S2, BMF, BMP4, BMP5, BMPR1B, BNIP3, BNIP3L, BOK, BRCA1, BRCA2, BRSK2, BTK, CA9, CALCOCO2, CAMKK2, CAMP, CAPN1, CAPN2, CAPNS1, CAPZB, CARS2, CASP1, CASP10, CASP12, CASP2, CASP3, CASP4, CASP5, CASP6, CASP8, CASP8AP2, CASP9, CAV1, CBL, CBS, CCK, CD14, CD164, CD24, CD27, CD28, CD2AP, CD300A, CD38, CD3E, CD44, CD5, CD63, CD68, CD70, CD74, CD84, CDC37, CDC42, CDH1, CDK5, CDK5R1, CDKN1A, CDKN2A, CDKN2D, CEBPB, CFLAR, CHAC1, CHCHD10, CHEK2, CHGA, CHMP2A, CHMP2B, CHMP4A, CHMP4B, CHMP4C, CHMP5, CHMP6, CHMP7, CHUK, CIB1, CIDEB, CISD1, CISD2, CLEC16A, CLN3, CLN5, CLNK, CLTA, CLTB, CLTC, CLTCL1, CLU, COL2A1, CP, CPLX2, CRADD, CREB3, CREB3L1, CRH, CRIP1, CRYAB, CS, CSF2, CSNK2A1, CSNK2A2, CTH, CTNNA1, CTNS, CTSA, CTSB, CTSC, CTSD, CTSE, CTSF, CTSG, CTSH, CTSK, CTSO, CTSS, CTSW, CTSZ, CTTN, CUL1, CUL2, CUL3, CUL4A, CUL5, CX3CL1, CX3CR1, CXCL12, CYBB, CYCS, CYLD, CYP1B1, DAB2IP, DAP, DAP3, DAPK1, DAPK2, DAPK3, DAPL1, DAXX, DBH, DCC, DCN, DDIT3, DDIT4, DDRGK1, DDX3X, DDX47, DDX5, DEDD, DEDD2, DEF8, DEPDC5, DHRSX, DIABLO, DIDO1, DLAT, DLD, DNAJA1, DNAJC10, DNASE2, DNASE2B, DNM1L, DPF2, DPP4, DRAM1, DSTN, DYRK2, E2F1, E2F2, EDA2R, EEF1A1, EEF1A2, EIF2AK2, EIF2AK3, EIF2AK4, EIF4G1, EIF4G2, ELANE, ELL3, ENO1, ENTPD4, EP300, EPHA2, EPM2A, EPO, ERBB3, ERCC4, ERCC6, ERN1, ERN2, ERP29, EXOC1, EXOC4, EXOC7, EXOC8, EYA1, EYA2, EYA3, EYA4, FADD, FADS2, FAF1, FAIM, FAIM2, FAM162A, FANCD2, FAS, FASLG, FASTK, FBXL2, FBXO7, FBXW7, FDFT1, FDX1, FEM1B, FER, FES, FEZ1, FEZ2, FGA, FGB, FGF10, FGFR1, FGFR3, FGG, FGR, FHIT, FIGNL1, FIS1, FLCN, FLNA, FLNB, FNIP2, FOXF1, FOXK1, FOXK2, FOXO1, FOXO3, FTH1, FTL, FTMT, FUCA1, FXN, FYCO1, FYN, FZD5, FZD9, G0S2, G6PD, GAA, GAB2, GABARAP, GALC, GALNS, GAPDH, GATA1, GATA2, GATA4, GCC2, GCLC, GCLM, GCSH, GDNF, GFAP, GFRAL, GGA1, GGA2, GGA3, GGCT, GHITM, GLA, GLB1, GLS, GLS2, GLUD1, GLUD2, GM2A, GNAI2, GNAI3, GNPTAB, GNPTG, GNS, GOLGA2, GOT1, GPR137, GPR137B, GPSM1, GPX1, GPX4, GRINA, GSDMA, GSDMB, GSDMC, GSDMD, GSK3A, GSK3B, GSS, GSTP1, GUSB, GZMB, HAX1, HDAC1, HDAC6, HERC1, HERPUD1, HEXA, HEXB, HGF, HGS, HGSNAT, HIC1, HIF1A, HINT1, HIP1, HIP1R, HIPK1, HIPK2, HMGB1, HMGB2, HMGCR, HMOX1, HNRNPK, HPS6, HRAS, HRK, HSBP1, HSP90AA1, HSPA1A, HSPA1B, HSPA8, HSPB1, HSPB8, HTR2B, HTRA2, HTT, HUWE1, HYAL1, HYAL2, HYOU1, ICAM1, IDS, IDUA, IFI16, IFI27, IFI27L1, IFI27L2, IFI6, IFNAR1, IFNAR2, IFNB1, IFNG, IFNGR1, IFNGR2, IGF1, IGF2R, IKBKB, IKBKE, IKBKG, IL10, IL10RA, IL12A, IL13, IL13RA2, IL18, IL19, IL1A, IL1B, IL2, IL20RA, IL33, IL4, IL4R, IL6, IL6R, IL7, INCA1, INF2, ING2, ING5, INHBA, INHBB, INS, IQGAP1, IREB2, IRF1, IRF2, IRF9, IRGM, ITGA6, ITGAM, ITGAV, ITM2C, ITPR1, ITPRIP, IVNS1ABP, JAK1, JAK2, JAK3, JMY, JUN, KAT5, KDR, KEAP1, KIF1B, KIF25, KIT, KITLG, KLHL22, KLHL3, KRT18, KRT8, LACRT, LAMP1, LAMP2, LAMP3, LAPTM4A, LAPTM4B, LAPTM5, LARP1, LAT, LAT2, LCK, LEP, LEPR, LGALS12, LGALS3, LGALS8, LGALS9, LGMN, LIAS, LIPA, LIPT1, LPCAT3, LRRK2, LRSAM1, LTBR, LY96, LYN, LZTS1, M6PR, MADD, MAEL, MAGEA3, MAN2B1, MANBA, MAP1LC3A, MAP1LC3B, MAP1LC3C, MAP2K5, MAP3K5, MAP3K7, MAP6, MAPK15, MAPK3, MAPK7, MAPK8, MAPK8IP1, MAPK8IP2, MAPK9, MAPT, MAZ, MCL1, MCOLN1, MDM2, MEFV, MELK, MET, MFF, MFN2, MFSD8, MIA, MID2, MIF, MKNK2, MLH1, MLKL, MLLT11, MLST8, MMP1, MMP9, MNT, MOAP1, MPO, MPV17L, MRGPRX2, MSH2, MSH6, MSX1, MT1G, MT3, MTDH, MTF1, MTM1, MTMR3, MTMR4, MTMR8, MTMR9, MUC1, MUL1, MYBBP1A, MYH10, MYH14, MYH9, MYL6, NACC2, NAGA, NAGLU, NAGPA, NANOS3, NAPSA, NBN, NCK1, NCK2, NCOA4, NDEL1, NDUFA13, NDUFS3, NEDD4, NEU1, NFATC4, NFE2L2, NFKB1, NFS1, NGF, NGFR, NHERF1, NKX3-1, NLE1, NLRC4, NLRP1, NLRP2, NLRP3, NLRP6, NLRP7, NME5, NMT1, NOC2L, NOD1, NOD2, NOG, NOL3, NONO, NOS3, NOX1, NPC1, NPC2, NQO1, NR4A2, NR4A3, NRBP2, NUPR1, OGG1, OPA1, OPTN, ORMDL3, OSBPL7, OTUB1, P2RX4, P2RX7, P4HB, PADI4, PAFAH1B2, PAK2, PARK7, PARP1, PARP2, PAWR, PCBP1, PCBP2, PCGF2, PDCD10, PDCD5, PDCD6, PDHA1, PDHB, PDIA3, PDK1, PDK2, PDLIM1, PDPK1, PDX1, PEA15, PEBP1, PELI3, PERP, PF4, PGAM5, PGD, PHB2, PHF23, PHIP, PHKG2, PHLDA3, PIAS4, PIH1D1, PIK3C2A, PIK3C3, PIK3CA, PIK3CB, PIK3CD, PIK3CG, PIK3R1, PIK3R2, PIM2, PINK1, PIP4K2A, PIP4K2B, PIP4K2C, PLA2G15, PLA2G3, PLAGL2, PLAUR, PLCG1, PLEKHF1, PLEKHM1, PLEKHM2, PLK2, PLK3, PLSCR3, PMAIP1, PML, POLB, POLDIP2, POU4F1, POU4F2, PPARD, PPIA, PPID, PPIF, PPM1F, PPP1CA, PPP1R13B, PPP1R15A, PPP2R1B, PPP3CC, PPP3R1, PPT1, PPT2, PRDX2, PRELID1, PRKAA1, PRKAA2, PRKAB1, PRKAB2, PRKACA, PRKAG1, PRKAG2, PRKAG3, PRKCA, PRKCD, PRKD1, PRKDC, PRKRA, PRNP, PRODH, PROM2, PSAP, PSAPL1, PSEN1, PSMD10, PSME3, PTEN, PTGDR, PTGDS, PTGIS, PTGS2, PTH, PTPMT1, PTPN1, PTPN2, PTPN22, PTPRC, PTTG1IP, PYCARD, QSOX1, RAB34, RAB39B, RAB3A, RAB3GAP1, RAB3GAP2, RAB7A, RAB8A, RAC2, RAF1, RALB, RASIP1, RB1, RB1CC1, RBCK1, RELA, RET, RFFL, RHEB, RHOA, RHOT1, RHOT2, RIPK1, RIPK2, RIPK3, RNF146, RNF152, RNF183, RNF186, RNF31, RNF34, RNF41, RNF5, ROCK1, RPL11, RPL26, RPL8, RPS27L, RPS3, RPS6KB1, RPS7, RPTOR, RRAGA, RRAGB, RRAGC, RRAGD, RRP8, RTKN2, RUFY4, S100A13, S100A8, S100A9, SAT1, SAT2, SCARB2, SCFD1, SCG2, SCN2A, SCOC, SCRT2, SEC22B, SENP1, SERINC3, SERPINE1, SESN1, SESN2, SESN3, SFN, SFPQ, SFRP1, SFRP2, SGMS1, SGPL1, SGPP1, SGSH, SH3BP4, SH3GLB1, SH3RF1, SHARPIN, SHH, SHISA5, SIAH1, SIAH2, SIRT1, SIRT2, SIVA1, SKIL, SLC11A1, SLC11A2, SLC17A5, SLC1A5, SLC25A5, SLC31A1, SLC38A9, SLC39A14, SLC39A8, SLC3A2, SLC40A1, SLC7A11, SMAD3, SMCR8, SMG1, SMPD1, SNAI1, SNAI2, SNAP23, SNAPIN, SNCA, SNRNP70, SNW1, SNX16, SNX32, SNX4, SNX5, SNX6, SOD1, SOD2, SORL1, SORT1, SP100, SPAG9, SPATA2, SPHK2, SPTLC1, SPTLC2, SQLE, SQSTM1, SRC, SREBF1, SREBF2, SRPX, SST, SSTR3, STAT1, STAT2, STAT3, STAT4, STAT5A, STAT5B, STAT6, STBD1, STEAP3, STK11, STK24, STK25, STK3, STK4, STRADB, STUB1, STX4, STXBP1, STXBP2, STYXL1, SUMF1, SUPT5H, SVIP, SYK, SYNPO2, SYTL4, SYVN1, TAF9, TAF9B, TBC1D14, TBC1D25, TBK1, TCF7L2, TCIRG1, TERT, TEX264, TF, TFDP1, TFDP2, TFEB, TFPT, TFRC, TGFB1, TGFB2, TGFBR1, THBS1, TICAM1, TICAM2, TIMM50, TIMP3, TIRAP, TLK2, TLN1, TLR3, TLR4, TM2D1, TMBIM1, TMBIM6, TMC8, TMEM102, TMEM106B, TMEM109, TMEM117, TMEM14A, TMEM150A, TMEM150B, TMEM150C, TMEM161A, TMEM39A, TMEM39B, TMEM59, TNF, TNFAIP3, TNFRSF10A, TNFRSF10B, TNFRSF10C, TNFRSF12A, TNFRSF1A, TNFRSF1B, TNFRSF25, TNFRSF6B, TNFSF10, TNFSF12, TOMM7, TOPORS, TP53, TP53BP2, TP53INP1, TP53INP2, TP63, TP73, TPCN1, TPCN2, TPD52L1, TPP1, TPT1, TRADD, TRAF1, TRAF2, TRAF5, TRAF7, TRAP1, TREM2, TRIAP1, TRIB3, TRIM13, TRIM14, TRIM21, TRIM22, TRIM27, TRIM32, TRIM34, TRIM38, TRIM39, TRIM5, TRIM6, TRIM65, TRIM68, TRIM8, TRIML1, TRIML2, TRPM7, TSC1, TSC2, TSLIG3A, TSPO, TXNDC12, TYK2, TYROBP, UACA, UBA5, UBB, UBE2K, UBE4B, UBQLN1, UBQLN2, UBQLN4, UCHL1, UFC1, UFM1, ULK1, UMOD, UNC13D, UNC5B, USP10, USP13, USP21, USP28, USP30, USP33, USP36, USP47, UVRAG, VAMP7, VAMP8, VDAC1, VDAC2, VDAC3, VNN1, VPS13C, VPS13D, VPS26A, VPS26B, VPS33A, VPS33B, VPS35, VPS4A, WAC, WDFY3, WDR24, WDR35, WDR41, WDR6, WDR81, WIPI2, WNT4, WWOX, XBP1, XIAP, YAP1, YWHAB, YWHAE, YWHAG, YWHAH, YWHAQ, YWHAZ, ZBP1, ZC3H12A, ZC3HC1, ZDHHC3, ZEB1, ZFYVE16, ZKSCAN3, ZMPSTE24, ZMYND11, ZNF205, ZNF385A, ZNF385B, ZNF622, ZSWIM2

Column: DataSheet1.CSV--SYMBOL
Genes (1227): AATF, ABCA2, ABCB9, ABCC1, ABL1, ABL2, ACAA2, ACACA, ACER2, ACKR3, ACO1, ACP2, ACP5, ACSF2, ACSL1, ACSL3, ACSL4, ACSL5, ACSL6, ACTB, ACTN4, ACVR1, ACVR1B, ADGRE2, ADORA1, ADPRS, ADRA1A, ADRB2, AEN, AGA, AGT, AGTR2, AIFM1, AIFM2, AIM2, AIRE, AKR1C1, AKR1C2, AKR1C3, AKT1, ALOX12, ALOX15, ALOX5, AMBRA1, ANXA6, AP1B1, AP1G1, AP1M1, AP1M2, AP1S1, AP1S2, AP1S3, AP3B1, AP3B2, AP3D1, AP3M1, AP3M2, AP3S1, AP3S2, AP4B1, AP4E1, AP4M1, AP4S1, APAF1, APPL1, AR, ARF1, ARHGEF2, ARL6IP5, ARL8B, ARMC10, ARRB2, ARSA, ARSB, ARSG, ASAH1, ASAH2, ATF3, ATF4, ATF6, ATG101, ATG13, ATG14, ATG2A, ATG2B, ATG5, ATG7, ATM, ATP10B, ATP13A2, ATP2A1, ATP2A3, ATP5IF1, ATP5MC3, ATP6AP1, ATP6V0A1, ATP6V0A2, ATP6V0A4, ATP6V0B, ATP6V0C, ATP6V0D1, ATP6V0D2, ATP6V0E1, ATP6V0E2, ATP6V1A, ATP6V1B1, ATP6V1B2, ATP6V1C1, ATP6V1C2, ATP6V1D, ATP6V1E1, ATP6V1E2, ATP6V1G1, ATP6V1G2, ATP6V1H, ATP7A, ATP7B, AUP1, AVP, BACH1, BAD, BAG3, BAG5, BAG6, BAK1, BAX, BBC3, BCAP31, BCL10, BCL2, BCL2A1, BCL2L1, BCL2L10, BCL2L11, BCL2L12, BCL2L14, BCL2L2, BCL3, BCLAF1, BDKRB2, BDNF, BECN1, BID, BIK, BIRC2, BIRC3, BIRC6, BLK, BLOC1S1, BLOC1S2, BMF, BMP4, BMP5, BMPR1B, BNIP3, BNIP3L, BOK, BORCS5, BORCS6, BRCA1, BRCA2, BRSK2, BTK, C9orf72, CA9, CAAP1, CALCOCO2, CAMK2B, CAMKK2, CAMP, CAPN1, CAPN2, CAPNS1, CAPZB, CARS1, CASP1, CASP10, CASP12, CASP2, CASP3, CASP4, CASP5, CASP6, CASP8, CASP8AP2, CASP9, CAV1, CBL, CBS, CCAR2, CCK, CD14, CD164, CD24, CD27, CD28, CD2AP, CD300A, CD38, CD3E, CD44, CD5, CD63, CD68, CD70, CD74, CD84, CDC37, CDC42, CDH1, CDIP1, CDK5, CDK5R1, CDKN1A, CDKN2A, CDKN2D, CEBPB, CFLAR, CHAC1, CHCHD10, CHEK2, CHGA, CHMP1A, CHMP2A, CHMP2B, CHMP3, CHMP4A, CHMP4B, CHMP4C, CHMP5, CHMP6, CHMP7, CHUK, CIB1, CIDEB, CISD1, CISD2, CLEC16A, CLN3, CLN5, CLNK, CLTA, CLTB, CLTC, CLTCL1, CLU, COA8, COL2A1, CP, CPLX2, CPTP, CRADD, CREB3, CREB3L1, CRH, CRIP1, CRYAB, CS, CSF2, CSNK2A1, CSNK2A2, CTH, CTNNA1, CTNS, CTSA, CTSB, CTSC, CTSD, CTSE, CTSF, CTSG, CTSH, CTSK, CTSL, CTSO, CTSS, CTSV, CTSW, CTSZ, CTTN, CUL1, CUL2, CUL3, CUL4A, CUL5, CX3CL1, CX3CR1, CXCL12, CYBB, CYCS, CYLD, CYP1B1, DAB2IP, DAP, DAP3, DAPK1, DAPK2, DAPK3, DAPL1, DAXX, DBH, DCC, DCN, DDIAS, DDIT3, DDIT4, DDRGK1, DDX3X, DDX47, DDX5, DECR1, DEDD, DEDD2, DEF8, DELE1, DEPDC5, DEPP1, DEPTOR, DHRSX, DIABLO, DIDO1, DLAT, DLD, DNAJA1, DNAJC10, DNASE2, DNASE2B, DNM1L, DPF2, DPP4, DRAM1, DRAM2, DSTN, DYRK2, E2F1, E2F2, EDA2R, EEF1A1, EEF1A2, EIF2AK2, EIF2AK3, EIF2AK4, EIF4G1, EIF4G2, ELANE, ELAPOR1, ELL3, EMC2, ENO1, ENTPD4, EP300, EPHA2, EPM2A, EPO, ERBB3, ERCC4, ERCC6, ERN1, ERN2, ERO1A, ERP29, EXOC1, EXOC4, EXOC7, EXOC8, EYA1, EYA2, EYA3, EYA4, FADD, FADS2, FAF1, FAIM, FAIM2, FAM162A, FANCD2, FAS, FASLG, FASTK, FBH1, FBXL2, FBXO7, FBXW7, FDFT1, FDX1, FEM1B, FER, FERRY3, FES, FEZ1, FEZ2, FGA, FGB, FGF10, FGFR1, FGFR3, FGG, FGR, FHIT, FIGNL1, FIS1, FLCN, FLNA, FLNB, FNIP2, FOXF1, FOXK1, FOXK2, FOXO1, FOXO3, FSTL1, FTH1, FTL, FTMT, FUCA1, FXN, FYCO1, FYN, FZD5, FZD9, G0S2, G6PD, GAA, GAB2, GABARAP, GALC, GALNS, GAPDH, GATA1, GATA2, GATA4, GBA1, GCC2, GCLC, GCLM, GCSH, GDNF, GFAP, GFRAL, GGA1, GGA2, GGA3, GGCT, GHITM, GLA, GLB1, GLS, GLS2, GLUD1, GLUD2, GM2A, GNAI2, GNAI3, GNPTAB, GNPTG, GNS, GOLGA2, GOT1, GPER1, GPR137, GPR137B, GPSM1, GPX1, GPX4, GRINA, GSDMA, GSDMB, GSDMC, GSDMD, GSDME, GSK3A, GSK3B, GSKIP, GSS, GSTP1, GUSB, GZMB, HAX1, HDAC1, HDAC6, HERC1, HERPUD1, HEXA, HEXB, HGF, HGS, HGSNAT, HIC1, HIF1A, HINT1, HIP1, HIP1R, HIPK1, HIPK2, HMGB1, HMGB2, HMGCR, HMOX1, HNRNPK, HPS6, HRAS, HRK, HSBP1, HSP90AA1, HSPA1A, HSPA1B, HSPA8, HSPB1, HSPB8, HTR2B, HTRA2, HTT, HUWE1, HYAL1, HYAL2, HYOU1, ICAM1, IDS, IDUA, IFI16, IFI27, IFI27L1, IFI27L2, IFI6, IFNAR1, IFNAR2, IFNB1, IFNG, IFNGR1, IFNGR2, IGF1, IGF2R, IKBKB, IKBKE, IKBKG, IL10, IL10RA, IL12A, IL13, IL13RA2, IL18, IL19, IL1A, IL1B, IL2, IL20RA, IL33, IL4, IL4R, IL6, IL6R, IL7, INCA1, INF2, ING2, ING5, INHBA, INHBB, INS, IQGAP1, IREB2, IRF1, IRF2, IRF9, IRGM, ITGA6, ITGAM, ITGAV, ITM2C, ITPR1, ITPRIP, IVNS1ABP, JAK1, JAK2, JAK3, JMY, JUN, KAT5, KAT8, KDM1A, KDM4A, KDR, KEAP1, KIF1B, KIF25, KIT, KITLG, KLHL22, KLHL3, KRT18, KRT8, KXD1, LACRT, LAMP1, LAMP2, LAMP3, LAMTOR1, LAMTOR2, LAMTOR3, LAMTOR4, LAMTOR5, LAPTM4A, LAPTM4B, LAPTM5, LARP1, LAT, LAT2, LCK, LEP, LEPR, LGALS12, LGALS3, LGALS8, LGALS9, LGMN, LIAS, LIPA, LIPT1, LPCAT3, LRRK2, LRSAM1, LTBR, LY96, LYN, LZTS1, M6PR, MADD, MAEL, MAGEA3, MAN2B1, MANBA, MAP1LC3A, MAP1LC3B, MAP1LC3C, MAP2K5, MAP3K5, MAP3K7, MAP6, MAPK15, MAPK3, MAPK7, MAPK8, MAPK8IP1, MAPK8IP2, MAPK9, MAPT, MARCHF7, MAZ, MCL1, MCOLN1, MDM2, MEFV, MELK, MET, MFF, MFN2, MFSD8, MIA, MID2, MIF, MILR1, MKNK2, MLH1, MLKL, MLLT11, MLST8, MMP1, MMP9, MNT, MOAP1, MPO, MPV17L, MRGPRX2, MSH2, MSH6, MSX1, MT1G, MT3, MTCL1, MTCL2, MTCL3, MTDH, MTF1, MTM1, MTMR3, MTMR4, MTMR8, MTMR9, MTOR, MUC1, MUL1, MYBBP1A, MYH10, MYH14, MYH9, MYL6, NACC2, NAGA, NAGLU, NAGPA, NANOS3, NAPSA, NBN, NCK1, NCK2, NCOA4, NDEL1, NDUFA13, NDUFS3, NEDD4, NEU1, NFATC4, NFE2L2, NFKB1, NFS1, NGF, NGFR, NHERF1, NKX3-1, NLE1, NLRC4, NLRP1, NLRP2, NLRP3, NLRP6, NLRP7, NME5, NMT1, NOC2L, NOD1, NOD2, NOG, NOL3, NONO, NOS3, NOX1, NPC1, NPC2, NPRL2, NQO1, NR4A2, NR4A3, NRBP2, NUPR1, OGG1, OPA1, OPTN, ORMDL3, OSBPL7, OTUB1, P2RX4, P2RX7, P4HB, PADI4, PAFAH1B2, PAK2, PAK5, PARK7, PARP1, PARP2, PAWR, PCBP1, PCBP2, PCGF2, PDCD10, PDCD5, PDCD6, PDHA1, PDHB, PDIA3, PDK1, PDK2, PDLIM1, PDPK1, PDX1, PEA15, PEBP1, PELI3, PERP, PF4, PGAM5, PGD, PHB2, PHF23, PHIP, PHKG2, PHLDA3, PIAS4, PIDD1, PIH1D1, PIK3C2A, PIK3C3, PIK3CA, PIK3CB, PIK3CD, PIK3CG, PIK3R1, PIK3R2, PIM2, PINK1, PIP4K2A, PIP4K2B, PIP4K2C, PIP4P1, PJVK, PLA2G15, PLA2G3, PLA2G4A, PLAGL2, PLAUR, PLCG1, PLEKHF1, PLEKHM1, PLEKHM2, PLK2, PLK3, PLSCR3, PMAIP1, PML, POLB, POLDIP2, POU4F1, POU4F2, PPARD, PPIA, PPID, PPIF, PPM1F, PPP1CA, PPP1R13B, PPP1R15A, PPP2R1B, PPP3CC, PPP3R1, PPT1, PPT2, PRDX2, PRELID1, PRKAA1, PRKAA2, PRKAB1, PRKAB2, PRKACA, PRKAG1, PRKAG2, PRKAG3, PRKCA, PRKCD, PRKD1, PRKDC, PRKN, PRKRA, PRNP, PRODH, PROM2, PSAP, PSAPL1, PSEN1, PSMD10, PSME3, PTEN, PTGDR, PTGDS, PTGIS, PTGS2, PTH, PTPMT1, PTPN1, PTPN2, PTPN22, PTPRC, PTTG1IP, PYCARD, QARS1, QSOX1, RAB34, RAB39B, RAB3A, RAB3GAP1, RAB3GAP2, RAB7A, RAB8A, RAC2, RACK1, RAF1, RALB, RASIP1, RB1, RB1CC1, RBCK1, RELA, RET, RETREG1, RETREG3, RFFL, RHEB, RHOA, RHOT1, RHOT2, RIPK1, RIPK2, RIPK3, RMC1, RNF146, RNF152, RNF183, RNF186, RNF31, RNF34, RNF41, RNF5, ROCK1, RPL11, RPL26, RPL8, RPS27L, RPS3, RPS6KB1, RPS7, RPTOR, RRAGA, RRAGB, RRAGC, RRAGD, RRP8, RTKN2, RTL10, RUBCN, RUBCNL, RUFY4, S100A13, S100A8, S100A9, SAT1, SAT2, SCAF11, SCARB2, SCFD1, SCG2, SCN2A, SCOC, SCRT2, SEC22B, SELENOK, SELENOS, SENP1, SEPTIN4, SERINC3, SERPINE1, SESN1, SESN2, SESN3, SFN, SFPQ, SFRP1, SFRP2, SGMS1, SGPL1, SGPP1, SGSH, SH3BP4, SH3GLB1, SH3RF1, SHARPIN, SHH, SHISA5, SIAH1, SIAH2, SIRT1, SIRT2, SIVA1, SKIL, SLC11A1, SLC11A2, SLC17A5, SLC1A5, SLC25A5, SLC31A1, SLC35F6, SLC38A9, SLC39A14, SLC39A8, SLC3A2, SLC40A1, SLC7A11, SLC8A1, SMAD3, SMCR8, SMG1, SMPD1, SNAI1, SNAI2, SNAP23, SNAPIN, SNCA, SNRNP70, SNW1, SNX16, SNX32, SNX4, SNX5, SNX6, SOD1, SOD2, SORL1, SORT1, SP100, SPAG9, SPATA2, SPHK2, SPTLC1, SPTLC2, SQLE, SQSTM1, SRC, SREBF1, SREBF2, SRPX, SST, SSTR3, STAT1, STAT2, STAT3, STAT4, STAT5A, STAT5B, STAT6, STBD1, STEAP3, STING1, STK11, STK24, STK25, STK3, STK4, STRADB, STUB1, STX4, STXBP1, STXBP2, STYXL1, SUMF1, SUPT5H, SVIP, SYK, SYNPO2, SYTL4, SYVN1, TAB2, TAB3, TAF9, TAF9B, TBC1D14, TBC1D25, TBK1, TCF7L2, TCIRG1, TERT, TEX264, TF, TFDP1, TFDP2, TFEB, TFPT, TFRC, TGFB1, TGFB2, TGFBR1, THBS1, TICAM1, TICAM2, TIGAR, TIMM50, TIMP3, TIRAP, TLK2, TLN1, TLR3, TLR4, TM2D1, TMBIM1, TMBIM6, TMC8, TMEM102, TMEM106B, TMEM109, TMEM117, TMEM14A, TMEM150A, TMEM150B, TMEM150C, TMEM161A, TMEM39A, TMEM39B, TMEM59, TNF, TNFAIP3, TNFRSF10A, TNFRSF10B, TNFRSF10C, TNFRSF12A, TNFRSF1A, TNFRSF1B, TNFRSF25, TNFSF10, TNFSF12, TOMM7, TOPORS, TP53, TP53BP2, TP53INP1, TP53INP2, TP63, TP73, TPCN1, TPCN2, TPD52L1, TPP1, TPT1, TRADD, TRAF1, TRAF2, TRAF5, TRAF7, TRAP1, TREM2, TRIAP1, TRIB3, TRIM13, TRIM14, TRIM21, TRIM22, TRIM27, TRIM32, TRIM34, TRIM38, TRIM39, TRIM5, TRIM6, TRIM65, TRIM68, TRIM8, TRIML1, TRIML2, TRPM7, TSC1, TSC2, TSLIG3A, TSPO, TXNDC12, TYK2, TYROBP, UACA, UBA5, UBB, UBE2K, UBE4B, UBQLN1, UBQLN2, UBQLN4, UCHL1, UFC1, UFL1, UFM1, ULK1, UMOD, UNC13D, UNC5B, URI1, USP10, USP13, USP21, USP28, USP30, USP33, USP36, USP47, UVRAG, VAMP7, VAMP8, VDAC1, VDAC2, VDAC3, VNN1, VPS13C, VPS13D, VPS26A, VPS26B, VPS33A, VPS33B, VPS35, VPS4A, WAC, WASHC1, WDFY3, WDR24, WDR35, WDR41, WDR6, WDR81, WIPI2, WNT4, WWOX, XBP1, XIAP, YAP1, YBX3, YWHAB, YWHAE, YWHAG, YWHAH, YWHAQ, YWHAZ, ZBP1, ZC3H12A, ZC3HC1, ZDHHC3, ZEB1, ZFYVE16, ZKSCAN3, ZMPSTE24, ZMYND11, ZNF205, ZNF385A, ZNF385B, ZNF622, ZSWIM2
